Paper: PMC4316666
Gene lists read by software from the paper's tables and supplementary files (Rummagene). Names were converted to human gene symbols, whatever the organism studied; row order is not kept.

Column: v1.xml-Table_1-Symbol
Genes (26): AVP AVPR1A AVPR1B CARTPT CCK CRH CRHBP CRHR1 CRHR2 FKBP5 GAL GALR1 GLRA1 HCRTR1 HCRTR2 MC2R NPY NPY1R NPY2R NPY5R NR3C1 NR3C2 OXT OXTR PITX1 SERPINA6

Column: v1.xml-Table_2-Gene
Genes (9): AVP AVPR1A CRHR1 CRHR2 FKBP5 GAL GLRA1 NPY1R NR3C2
